Gene lists read by software from the paper's tables and supplementary files (Rummagene). Names were converted to human gene symbols, whatever the organism studied; row order is not kept.

Genes (25): CCL27, KITLG, CXCL9, CXCL8, IL16, IL6, IL2, IL4, MIF, IL10, CCL5, IL17A, VEGFA, HGF, IL5, CSF3, CSF1, CXCL1, CCL2, CCL7, TNFSF10, IL7, IL18, IL9, IL13
Column: medi-103-e38256.nxml-Table_1-Abbreviation; medi-103-e38256.nxml-Table_2-Exposures; medi-103-e38256.nxml-Table_3-Outcomes; medi-103-e38256-s003.docx-0-Exposures; medi-103-e38256-s004.docx-0-Outcomes

Paper: PMC11142776
